Source: Rummagene, which extracts columns of genes from supplementary tables. Genes are given as human symbols even where the study used another organism, and not in the table's order.

Genes (7): C4A F2 C3 F3 SLC25A5 C5 C2
Column: materials-18-01683.nxml-Table_3-Variety; materials-18-01683.nxml-Table_4-Variety

Paper: PMC11990669
